Paper: PMC8967826
Gene lists read by software from the paper's tables and supplementary files (Rummagene). Names were converted to human gene symbols, whatever the organism studied; row order is not kept.

Column: 41398_2022_Article_1902.nxml--Gene
Caption: changes occurred in both directions. Of the top ten differentially methylated genes (HSPG2, USP48, CELA**3**)  List of Top 10 differentially methylated genesHSPG2USP48CELA3BSH3PXD2ANTMYEATS2MCF2L2CAMK2N2MAP6D1PKP3
Genes (10): SH3PXD2A NTM YEATS2 CELA3B HSPG2 MAP6D1 PKP3 CAMK2N2 MCF2L2 USP48

Column: 41398_2022_1902_MOESM2_ESM.xlsx-Sheet1-Genes_associated_with_differentially_methylated_sites
Caption: In total, **2**  Supplementary Table 2
Genes (194): ADPGK ZNF844 SLC39A13 HEXA SSBP4 TRIM65 GNG7 HEY1 MCMBP ZNF791 CLCC1 TBC1D22A ZNF490 RBM46 EML3 LRRC36 GPSM2 PSMC3 SMAD2 TRIR EDN3 CTRB1 NAT9 ZNF441 ZNF564 TERF2IP POLG2 USP34 HSPG2 CELF6 NEUROG1 SMURF2 MYO15B ARFGAP2 ZBTB7C KDM4B PTPRJ ZNF491 ANKRD65 PTMA GRAMD4 TTC9C HSF4 ZNF625 HTR6 RIMBP2 CTRB2 PHPT1 ACAP3 ZNF136 PARD3 PKP3 TMEM178B SMOC2 AGK EID2B IQCN SCUBE1 ROM1 AKNAD1 ANAPC2 ZNF709 PRPF38B PHACTR3 CHST15 NUP85 TAF13 MTA2 TIMM29 ARIH1 RBMXL2 FNBP4 TMEM63C FBXW9 ZNF627 KBTBD4 MRPS28 PRKCSH KXD1 TLE4 COLGALT1 DDX49 FCGR2B CERK WDR83OS CDK3 FCGR2C CRYL1 BBS4 YIPF2 FBXO17 MRPS12 NPY2R RBM11 PAK4 ZNF763 MATCAP1 EHMT1 LCN12 MAMDC2 CELA3B NBPF3 WDR47 HNRNPL CAMK2N2 NBL1 IER3IP1 ZNF69 DDX5 PARP6 ZNF433 ZNF799 DPH7 SMARCD2 CDKN1C BCAR1 TBC1D24 PAX3 CHST1 SAP30BP LCTL SARS2 CFAP276 ZBTB7A ZNF700 SUPT5H RFXANK CCER2 CPXM2 C1QTNF4 SEC16A ZNF442 NAE1 ELL UNK EEF1G POTED UBR4 FTSJ3 DAPL1 SLC25A19 MYO9A ENTR1 NT5C CORO1C KCNQ1 SERPINH1 MIF4GD NDUFA10 DPP7 THBS2 TUT1 FBL FCGR3B GBE1 GGA3 MAP6 ZNF44 CFAP46 CSKMT NTM ISYNA1 MCF2L2 U2AF2 LRRC37A3 MUL1 TTLL10 TESC AJM1 ZNF878 GATAD2A ACP2 NKX6-2 CDH4 TEX44 PTPRN2 EDF1 INPP5F GANAB MEF2B MYH14 TNFRSF18 FBXW8 USP48 MAP6D1 NBPF12 CEP95 NMUR1 MADD KLHL18 CHD1L NR2C2AP UPF1 SRRM2
